Paper: PMC3414962
Gene lists read by software from the paper's tables and supplementary files (Rummagene). Names were converted to human gene symbols, whatever the organism studied; row order is not kept.

Column: e-68-o2511.pdf-3-O13
Genes (8): C12orf57, C2, C3, C4A, C5, C6, C7, C9
